Paper: PMC4632294
Gene lists read by software from the paper's tables and supplementary files (Rummagene). Names were converted to human gene symbols, whatever the organism studied; row order is not kept.

Column: cddis2015264x9.xlsx-Supplementary_Table_3-Genes_differentially_regulated_in_Gem_ISIRB_treatment_over_Gem_alone
Caption: Click here for additional data file
Genes (70): ADM2 AKAP5 ALDH1L2 ALDH2 ALOXE3 ANKRD1 ARHGEF2 ASNS ATF3 BUB1B C1QTNF2 C7orf57 CAMK4 CARS1 CBS CCND2 CCNE2 CD247 CDX2 CHAC1 COL12A1 CTH DMBX1 DNAH17 DRAXIN DUSP8 EGR2 EPO ERVW-1 F2 FAM111B FOXJ1 GDF9 GPT2 GRM5 HUNK IFNL1 IGFBP5 INHBA N4BP2L1 NANOG NCAM1 NDRG4 NGF NOS2 NUPR1 PADI4 PAX8 PCK2 PHGDH PSAT1 PTPRH PYCR1 RAB39B RBX1 REEP1 RPS6KA2 SEMA3D SMOX STC2 TLR4 TMEFF1 TMEM40 TNFRSF12A TRIB3 TXNDC2 ULBP1 ULK1 VEGFA YARS1

Column: cddis2015264x11.xlsx-Supplementary_Table_5-Unnamed_1
Caption: Click here for additional data file
Genes (28): ADM2 ALDH1L2 ASNS ATF3 ATF4 BCAT1 BEX2 CBS CHAC1 CTH DDIT3 DGKH JDP2 LAMP3 NIBAN1 NUPR1 PCK2 PHGDH PSAT1 RNF103-CHMP3 RPS6KA2 SESN2 SLC1A4 STC2 TRIB3 TUBE1 ULBP1 VLDLR
